Source: Rummagene, which extracts columns of genes from supplementary tables. Genes are given as human symbols even where the study used another organism, and not in the table's order.

Genes (884): ABAT, ABCC1, ABCD1, ABHD11, ABHD14B, ABHD15, ABHD8, ABRACL, ABRAXAS1, ACAT2, ACD, ACTG1, ACTR1B, ACVR1B, ADA, ADH5, ADPRH, ADSL, AGTRAP, AHCY, AHDC1, AKR1A1, AKR1C1, AKR7A2, ALDH1B1, ALG1, ALG12, ALG3, ALKBH4, AMT, ANKRD33B, ANTKMT, ANXA2, ANXA2R, ANXA4, APBB3, APLNR, APOBEC3C, APOBEC3F, APOBEC3G, APOBEC3H, APOBR, APOC1, APOE, APPL1, APRT, AQP10, ARF3, ARHGAP5, ARHGEF1, ARMC7, ARMCX1, ARPC1B, ASCL2, ASS1, ATAD3A, ATOX1, ATP13A2, ATP5MC1, ATP5MC2, ATP5MC3, ATP5PD, ATP6V1F, ATRAID, B3GALT6, B3GAT3, B4GALT7, B4GAT1, BAMBI, BBLN, BCAT2, BCDIN3D, BEX3, BHLHE40, BMF, BMS1, BNIP3, BOP1, BTBD2, BTN3A2, C17orf75, C1QTNF6, C1orf216, C1orf56, C7orf25, C8orf33, CA11, CACFD1, CAD, CALM1, CAMK2N1, CAPN2, CASTOR1, CBS, CBX1, CBX8, CCDC106, CCDC107, CCDC121, CCDC22, CCDC50, CCDC51, CCDC8, CCNB1IP1, CCND3, CCNJ, CCNQ, CCNY, CCR7, CD320, CD52, CD63, CD81, CDHR1, CDK5, CDKN1A, CDKN1C, CDPF1, CEBPA, CENPB, CEP19, CERS4, CERS5, CFAP410, CFAP68, CHCHD10, CHLSN, CHPF, CHST14, CIAO3, CISD3, CITED4, CKB, CLEC11A, CLN6, CLNS1A, CLPP, CLU, CLUH, CNPY2, CNPY3, COA3, COA4, COL18A1, COLGALT1, COMMD4, COPRS, COPS6, COPS9, COQ10A, COQ4, CORO1B, COX5A, CPLANE2, CREB3, CREB3L4, CRTAP, CSK, CSKMT, CSNK2A2, CST3, CSTF2T, CTF1, CTSV, CTU2, CXXC5, CYB5B, DBI, DCAKD, DCTD, DCTPP1, DDX28, DDX51, DEF8, DEGS1, DES, DGCR6, DGCR6L, DHDDS, DHRS4, DHRS4L2, DHTKD1, DIABLO, DMAC1, DNAJC19, DNASE1L1, DNPH1, DOK1, DPH2, DPM3, DPP7, DUSP23, DUSP3, DUSP7, DUSP8, DYNLT1, EBP, ECE2, ECHS1, ECI1, EDC4, EEF1B2, EEF2KMT, EFHD2, EFNB1, EGLN3, EIF2D, EIF3F, EIF3G, EIF3M, EIF4EBP1, EIF6, EMG1, EMP3, ENDOG, ENO2, ENOPH1, ENTREP3, ERH, ERP29, EXOSC1, EXOSC2, EXOSC5, FAABTP, FADS1, FADS3, FAIM2, FAM219B, FAM220A, FANCE, FANCF, FBL, FBLL1, FBXL12, FBXO22, FDXR, FGF11, FGFRL1, FHL3, FIBP, FLNC, FLYWCH2, FOXP4, FOXRED1, FOXRED2, FPGS, FSCN1, FSTL3, FUOM, FUS, FXYD5, G6PC3, GALK1, GALT, GAMT, GAS2L1, GATA5, GATAD1, GCAT, GDF11, GEMIN4, GEMIN6, GFER, GGCT, GHDC, GIPC1, GIT1, GJB5, GLIS2, GLOD4, GLTPD2, GLUD1, GLYCTK, GM2A, GNA11, GNL2, GNPAT, GNPDA1, GNPNAT1, GON7, GOT2, GPATCH4, GPI, GRAMD1A, GRHPR, GSN, GSTK1, GSTM1, GSTM2, GSTM3, GSTP1, GSTT1, GTPBP3, GYG1, H6PD, HACD3, HBE1, HBZ, HCFC1R1, HDAC10, HDDC2, HDHD3, HEBP2, HES1, HES4, HEXA, HEXB, HEXIM2, HINT2, HMGN1, HMGN4, HOXA1, HOXB9, HPS6, HRAS, HS6ST1, HSCB, HSD17B1, HSPBP1, IAH1, IARS2, ICAM2, ICAM3, ID3, IDH3A, IER3IP1, IFI35, IGF2BP1, IGSF8, IMP3, IMP4, IMPA2, IMPDH2, INHA, INO80E, IPO7, ISYNA1, ITM2C, ITPRIPL2, JMJD4, JUP, KBTBD6, KBTBD7, KDSR, KIF1C, KIF3C, KLF10, KLF4, KLHL36, KLLN, KRT18, KRT19, KRTCAP2, L3MBTL2, LAGE3, LAMB2, LAMTOR2, LARP6, LCMT1, LDHA, LDHD, LDLRAP1, LDOC1, LENG9, LETMD1, LIAS, LIF, LLGL1, LMF2, LMO4, LOC728392, LPCAT4, LRATD2, LRRC23, LRRC4, LRRC45, LRRTM1, LSM3, LSM4, LSM7, LTBP4, LXN, LYSET, LYSMD1, LZIC, LZTR1, LZTS2, MAD2L2, MAGEF1, MAGEH1, MALSU1, MAN1B1, MAP3K10, MAP4K2, MAPK9, MCMBP, MCRIP1, MCRIP2, MDK, MDP1, ME2, MEAF6, MELTF, METRN, METTL1, METTL17, METTL26, METTL27, MEX3B, MICOS13, MIF4GD, MLLT1, MMAB, MON1A, MPI, MPPE1, MPV17, MRI1, MRM1, MRPL10, MRPL11, MRPL15, MRPL16, MRPL17, MRPL24, MRPL30, MRPL34, MRPL40, MRPL57, MRPL58, MRPL9, MRPS15, MRPS17, MRPS25, MRPS33, MRPS34, MRTO4, MSN, MT1E, MT1F, MT1G, MT1H, MT1X, MT2A, MTA1, MTFP1, MTIF2, MTSS1, MVB12A, MVK, MXRA8, MYBBP1A, MYD88, N4BP3, NAGK, NANP, NAXE, NBEAL2, NCKAP5L, NDRG1, NDRG4, NDUFA12, NDUFAF4, NDUFAF8, NDUFB7, NDUFS3, NDUFS5, NDUFV1, NFS1, NFU1, NHP2, NICN1, NIFK, NIPSNAP2, NKIRAS1, NLE1, NME1, NME3, NME6, NMRAL1, NOA1, NOB1, NOC4L, NOP53, NOP56, NPC2, NPM1, NPM3, NPRL2, NR0B1, NR2F6, NRBP2, NRN1L, NRSN2, NSA2, NT5DC2, NTHL1, NTRK1, NUBP2, NUDCD3, NUDT5, NUP43, NXT1, OBSL1, OCEL1, ORAI1, ORAI2, OXA1L, PALM, PAOX, PARD6A, PARP2, PARP6, PATZ1, PAXX, PCED1A, PCYOX1, PDCD11, PDCD5, PDP1, PDXP, PEBP1, PELI3, PELP1, PEX39, PEX6, PFKFB4, PFKL, PFN2, PGAM1, PGAP3, PGLS, PGRMC1, PHB1, PHB2, PHC1, PHC2, PHLDA3, PHPT1, PIGM, PIGW, PITPNM1, PITX1, PJA1, PKLR, PKM, PKN1, PLD3, PLEC, PLOD1, PLPP5, PLPP6, PLTP, PLXNA3, PNMT, POFUT1, POGK, POLM, POLR1E, POLR2G, POLR3D, POLR3GL, PPA1, PPIA, PPIL1, PPM1F, PPM1M, PPP1R3E, PPP2R5D, PRADC1, PRDX4, PRICKLE3, PRICKLE4, PRKCD, PRKCSH, PRMT6, PRR12, PRR36, PRRC2B, PRXL2A, PRXL2B, PRXL2C, PSMB3, PSMG4, PTGS1, PTPMT1, PTPRCAP, PTRH1, PUS1, PWP1, PYCR1, QPRT, QTRT1, R3HCC1, RAB13, RAB29, RAB32, RABGGTA, RAC3, RACK1, RANBP1, RASL10A, RBIS, RCN1, REEP5, REEP6, RENBP, RETSAT, REXO4, RFT1, RHOBTB3, RHOC, RINL, RIOX1, RNASE1, RNF113A, RNF166, ROM1, ROMO1, RPAP1, RPL10, RPL10A, RPL12, RPL19, RPL26, RPL26L1, RPL27, RPL29, RPL3, RPL35, RPL36, RPL37, RPL37A, RPL5, RPLP1, RPP25, RPP25L, RPS16, RPS19, RPS21, RPS6, RPS6KA4, RPUSD2, RRAS, RRP1B, RRP7A, RRP9, RRS1, RSAD1, RTL10, RTL5, RTL6, RTL8C, RTN4, RUSC1, S100A11, S100A4, S100A8, S100A9, SAMD1, SAMM50, SCAMP3, SCD, SCRN2, SEC11A, SELENOH, SELENOM, SELENOP, SELENOW, SEPTIN1, SERPINB1, SERPINB6, SERPINH1, SETD6, SGF29, SIGMAR1, SIKE1, SIVA1, SIX5, SLC12A9, SLC16A13, SLC25A11, SLC25A23, SLC25A3, SLC25A35, SLC25A5, SLC26A6, SLC27A2, SLC27A3, SLC2A4RG, SLC30A10, SLC33A2, SLC39A1, SLC39A8, SLC43A3, SLC75A1, SLC9A1, SMARCAL1, SMARCB1, SMIM19, SMIM26, SMIM29, SMPD1, SMPD2, SMYD5, SNAPC5, SNRNP40, SNRPB, SNRPC, SNRPF, SNX12, SOCS1, SOD3, SOX12, SOX7, SPACA6, SPINDOC, SPOUT1, SPR, SPRYD3, SPRYD4, SRM, SRPRB, SSBP1, ST3GAL5, ST6GALNAC1, STC2, STOML1, STX3, STYXL1, SUOX, SWI5, TAB1, TAC3, TAGLN2, TARS2, TBC1D24, TBC1D9B, TBL2, TCEA2, TCEAL1, TCN2, TEX264, TF, THAP7, THEM6, THOC6, THYN1, TIGD3, TIGD6, TIMCC, TIMM9, TIMP1, TJP2, TLCD1, TLCD3A, TM2D2, TMEM101, TMEM102, TMEM109, TMEM120A, TMEM126A, TMEM129, TMEM147, TMEM14C, TMEM150A, TMEM160, TMEM161A, TMEM184B, TMEM185B, TMEM191B, TMEM205, TMEM214, TMEM216, TMEM219, TMEM223, TMEM256, TMEM258, TMEM35B, TMEM52, TMEM70, TMEM94, TMEM97, TMSB10, TNFRSF1A, TNFSF9, TNIP2, TNNT1, TOMM40, TOMM7, TOP1MT, TOP3A, TOR4A, TP53I13, TP53I3, TRAM2, TRAP1, TRAPPC2L, TRAPPC6A, TRIB1, TRIM22, TRIM28, TRIM35, TRIM56, TRIM65, TRIP10, TRIP6, TRPT1, TSEN15, TSLIG3C, TSPAN13, TSPYL2, TSR1, TWF2, UAP1L1, UBA7, UBE2D4, UCHL1, UMPS, UNC119, UPK1A, UPP1, UQCC3, UQCC5, UQCRC1, UQCRQ, URM1, USB1, USP51, VAMP8, VANGL2, VAT1, VDAC1, VEGFB, VENTX, VKORC1, VPS18, VPS25, VPS26B, WDR3, WDR53, ZBTB14, ZBTB42, ZBTB45, ZCRB1, ZDHHC12, ZDHHC16, ZDHHC18, ZDHHC24, ZDHHC8, ZFP1, ZFP62, ZFYVE19, ZKSCAN2, ZMAT3, ZMYM3, ZMYND19, ZNF174, ZNF197, ZNF205, ZNF219, ZNF302, ZNF319, ZNF33B, ZNF358, ZNF395, ZNF45, ZNF48, ZNF517, ZNF524, ZNF561, ZNF579, ZNF593, ZNF619, ZNF629, ZNF641, ZNF664, ZNF669, ZNF688, ZNF691, ZNF696, ZNF70, ZNF74, ZSCAN9
Column: JCMM-26-2404-s011.xlsx-potentially_targeted_upDEGs-GeneSymbol
Caption: regulated by DAPs. The predicted association between DAPs and DEGs was listed in Table **S5**  Table S5  Click here for additional data file

Genes (353): ABAT, ABHD14B, ABHD15, ABRACL, ABRAXAS1, ACD, ADH5, ADPRH, ALG3, ALKBH4, AMT, ANKRD33B, ANXA2, ANXA2R, ANXA4, APLNR, APOBEC3H, APOC1, APPL1, AQP10, ARF3, ASCL2, ASS1, ATP5MC2, ATP5PD, ATP6V1F, B3GALT6, BHLHE40, BMF, BMS1, BOP1, BTBD2, BTN3A2, C8orf33, CAMK2N1, CAPN2, CBS, CBX1, CCDC121, CCDC22, CCDC50, CCDC8, CCNJ, CD63, CD81, CDHR1, CDPF1, CEBPA, CERS4, CHCHD10, CHLSN, CHST14, CLU, CLUH, CNPY2, CORO1B, CPLANE2, CSK, CSKMT, CST3, CTU2, CYB5B, DBI, DCAKD, DCTD, DCTPP1, DDX51, DHDDS, DIABLO, DMAC1, DOK1, DPH2, DPM3, DPP7, DUSP3, DUSP7, ECE2, EFHD2, EIF2D, EIF3F, EIF3G, EIF3M, EMG1, ENDOG, ERH, EXOSC1, EXOSC5, FAABTP, FANCF, FBXL12, FGF11, FIBP, FOXP4, FOXRED1, FXYD5, G6PC3, GALT, GATA5, GDF11, GEMIN6, GGCT, GHDC, GLOD4, GLUD1, GLYCTK, GM2A, GNL2, GNPAT, GNPDA1, GPI, GRAMD1A, GSTK1, GSTM1, GSTM2, GSTT1, HBE1, HBZ, HDAC10, HEBP2, HES1, HES4, HEXA, HMGN4, HSCB, IAH1, IARS2, ICAM2, IDH3A, IGSF8, IMP4, IMPDH2, INHA, INO80E, ISYNA1, ITM2C, ITPRIPL2, KBTBD6, KRT18, KRT19, KRTCAP2, L3MBTL2, LARP6, LCMT1, LDHD, LDOC1, LETMD1, LIAS, LIF, LOC728392, LRATD2, LRRC23, LRRTM1, LSM3, LSM7, LTBP4, LXN, LYSET, LYSMD1, LZTS2, MAGEF1, MAGEH1, MALSU1, MAN1B1, MAP4K2, MDP1, METTL27, MEX3B, MICOS13, MPV17, MRM1, MRPL11, MRPL24, MRPL57, MRPS17, MSN, MT1E, MT1F, MT1G, MT1X, MTFP1, MTSS1, MVB12A, MXRA8, N4BP3, NDRG1, NDRG4, NDUFAF4, NDUFAF8, NDUFB7, NFS1, NHP2, NIFK, NIPSNAP2, NKIRAS1, NMRAL1, NOA1, NOB1, NOC4L, NPC2, NPRL2, NRBP2, NRN1L, NSA2, NTRK1, NUBP2, NUDT5, OBSL1, PALM, PAOX, PARD6A, PDCD11, PDP1, PEX6, PFKL, PFN2, PHB2, PHLDA3, PHPT1, PITX1, PKLR, PKM, PKN1, PLEC, PNMT, POGK, POLR2G, PPA1, PPIL1, PPP2R5D, PRMT6, PRR12, PRXL2A, PRXL2C, PTGS1, PTRH1, PWP1, PYCR1, QPRT, RAB13, RAB32, RAC3, RASL10A, RBIS, RCN1, RETSAT, RFT1, RINL, RNF113A, ROMO1, RPL10A, RPL12, RPL19, RPL26, RPL26L1, RPL3, RPL35, RPL37, RPL5, RPLP1, RPP25L, RPS21, RPS6, RPUSD2, RRP9, RTL5, RTL6, S100A11, SAMD1, SELENOP, SERPINH1, SIGMAR1, SLC25A3, SLC25A35, SLC27A2, SLC27A3, SLC2A4RG, SLC30A10, SLC33A2, SLC39A1, SLC75A1, SMARCAL1, SMIM19, SNAPC5, SNRNP40, SNRPC, SNRPF, SOD3, SOX7, SPOUT1, SPR, SSBP1, ST3GAL5, ST6GALNAC1, STC2, STOML1, STX3, SWI5, TAB1, TAGLN2, TARS2, TBL2, THYN1, TIMM9, TLCD3A, TM2D2, TMEM120A, TMEM126A, TMEM160, TMEM161A, TMEM185B, TMEM205, TMEM223, TMEM256, TMEM35B, TMEM97, TMSB10, TOP3A, TOR4A, TP53I13, TRAPPC6A, TRIM22, TRPT1, TSEN15, TSLIG3C, UAP1L1, UCHL1, UPP1, UQCRQ, URM1, VANGL2, VPS18, VPS25, VPS26B, WDR3, ZBTB14, ZBTB42, ZDHHC12, ZDHHC16, ZDHHC24, ZDHHC8, ZFYVE19, ZMYM3, ZNF197, ZNF205, ZNF302, ZNF358, ZNF48, ZNF561, ZNF579, ZNF593, ZNF691, ZNF74, ZSCAN9
Column: JCMM-26-2404-s011.xlsx-potentially_targeted_upDEGs-promoter_1kb
Caption: regulated by DAPs. The predicted association between DAPs and DEGs was listed in Table **S5**  Table S5  Click here for additional data file

Genes (391): ABAT, ABHD14B, ABHD15, ABRACL, ABRAXAS1, ACD, ADH5, ADPRH, AHCY, ALG3, ALKBH4, AMT, ANKRD33B, ANXA2, ANXA2R, ANXA4, APLNR, APOBEC3H, APOC1, APPL1, AQP10, ARF3, ASCL2, ASS1, ATP5MC2, ATP5PD, ATP6V1F, B3GALT6, BHLHE40, BMF, BMS1, BOP1, BTBD2, BTN3A2, C1orf216, C8orf33, CA11, CAMK2N1, CAPN2, CBS, CBX1, CCDC121, CCDC22, CCDC50, CCDC8, CCND3, CCNJ, CD63, CD81, CDHR1, CDKN1C, CDPF1, CEBPA, CERS4, CHCHD10, CHLSN, CHST14, CITED4, CLU, CLUH, CNPY2, CORO1B, CPLANE2, CSK, CSKMT, CST3, CTU2, CYB5B, DBI, DCAKD, DCTD, DCTPP1, DDX51, DES, DHDDS, DIABLO, DMAC1, DOK1, DPH2, DPM3, DPP7, DUSP3, DUSP7, ECE2, EFHD2, EIF2D, EIF3F, EIF3G, EIF3M, EMG1, ENDOG, ERH, EXOSC1, EXOSC2, EXOSC5, FAABTP, FANCF, FBXL12, FGF11, FIBP, FOXP4, FOXRED1, FUOM, FXYD5, G6PC3, GALT, GATA5, GDF11, GEMIN6, GGCT, GHDC, GLOD4, GLUD1, GLYCTK, GM2A, GNL2, GNPAT, GNPDA1, GPI, GRAMD1A, GSTK1, GSTM1, GSTM2, GSTT1, HBE1, HBZ, HCFC1R1, HDAC10, HEBP2, HES1, HES4, HEXA, HEXIM2, HMGN4, HRAS, HSCB, IAH1, IARS2, ICAM2, IDH3A, IGF2BP1, IGSF8, IMP4, IMPDH2, INHA, INO80E, ISYNA1, ITM2C, ITPRIPL2, KBTBD6, KLF4, KLLN, KRT18, KRT19, KRTCAP2, L3MBTL2, LARP6, LCMT1, LDHA, LDHD, LDOC1, LETMD1, LIAS, LIF, LOC728392, LRATD2, LRRC23, LRRC4, LRRTM1, LSM3, LSM7, LTBP4, LXN, LYSET, LYSMD1, LZTS2, MAGEF1, MAGEH1, MALSU1, MAN1B1, MAP4K2, MAPK9, MDP1, METTL27, MEX3B, MICOS13, MPV17, MRM1, MRPL11, MRPL24, MRPL40, MRPL57, MRPS17, MSN, MT1E, MT1F, MT1G, MT1H, MT1X, MT2A, MTFP1, MTSS1, MVB12A, MXRA8, MYD88, N4BP3, NDRG1, NDRG4, NDUFAF4, NDUFAF8, NDUFB7, NFS1, NHP2, NIFK, NIPSNAP2, NKIRAS1, NMRAL1, NOA1, NOB1, NOC4L, NPC2, NPRL2, NRBP2, NRN1L, NRSN2, NSA2, NT5DC2, NTRK1, NUBP2, NUDT5, OBSL1, PALM, PAOX, PARD6A, PARP6, PDCD11, PDP1, PEX6, PFKFB4, PFKL, PFN2, PHB2, PHLDA3, PHPT1, PITX1, PKLR, PKM, PKN1, PLEC, PNMT, POGK, POLM, POLR2G, PPA1, PPIL1, PPP2R5D, PRMT6, PRR12, PRXL2A, PRXL2C, PTGS1, PTRH1, PWP1, PYCR1, QPRT, RAB13, RAB32, RAC3, RASL10A, RBIS, RCN1, RETSAT, RFT1, RINL, RNF113A, ROM1, ROMO1, RPL10A, RPL12, RPL19, RPL26, RPL26L1, RPL3, RPL35, RPL37, RPL5, RPLP1, RPP25L, RPS21, RPS6, RPUSD2, RRAS, RRP9, RTL5, RTL6, S100A11, SAMD1, SELENOP, SERPINH1, SIGMAR1, SLC25A3, SLC25A35, SLC27A2, SLC27A3, SLC2A4RG, SLC30A10, SLC33A2, SLC39A1, SLC75A1, SMARCAL1, SMIM19, SMYD5, SNAPC5, SNRNP40, SNRPC, SNRPF, SOD3, SOX12, SOX7, SPOUT1, SPR, SSBP1, ST3GAL5, ST6GALNAC1, STC2, STOML1, STX3, SWI5, TAB1, TAGLN2, TARS2, TBL2, TCN2, TEX264, THOC6, THYN1, TIGD6, TIMM9, TLCD1, TLCD3A, TM2D2, TMEM120A, TMEM126A, TMEM160, TMEM161A, TMEM185B, TMEM205, TMEM223, TMEM256, TMEM35B, TMEM97, TMSB10, TOP3A, TOR4A, TP53I13, TRAPPC6A, TRIM22, TRPT1, TSEN15, TSLIG3C, UAP1L1, UCHL1, UPP1, UQCRQ, URM1, VANGL2, VAT1, VENTX, VPS18, VPS25, VPS26B, WDR3, ZBTB14, ZBTB42, ZDHHC12, ZDHHC16, ZDHHC24, ZDHHC8, ZFYVE19, ZMYM3, ZNF197, ZNF205, ZNF302, ZNF358, ZNF48, ZNF561, ZNF579, ZNF593, ZNF691, ZNF74, ZSCAN9
Column: JCMM-26-2404-s011.xlsx-potentially_targeted_upDEGs-promoter_2kb
Caption: regulated by DAPs. The predicted association between DAPs and DEGs was listed in Table **S5**  Table S5  Click here for additional data file

Genes (408): ABAT, ABCD1, ABHD14B, ABHD15, ABRACL, ABRAXAS1, ACD, ADH5, ADPRH, AHCY, ALG3, ALKBH4, AMT, ANKRD33B, ANXA2, ANXA2R, ANXA4, APLNR, APOBEC3H, APOBR, APOC1, APPL1, AQP10, ARF3, ASCL2, ASS1, ATP5MC2, ATP5PD, ATP6V1F, B3GALT6, B4GAT1, BHLHE40, BMF, BMS1, BOP1, BTBD2, BTN3A2, C1orf216, C8orf33, CA11, CALM1, CAMK2N1, CAPN2, CBS, CBX1, CCDC121, CCDC22, CCDC50, CCDC8, CCND3, CCNJ, CD63, CD81, CDHR1, CDKN1C, CDPF1, CEBPA, CERS4, CHCHD10, CHLSN, CHST14, CITED4, CLU, CLUH, CNPY2, CORO1B, CPLANE2, CSK, CSKMT, CST3, CTU2, CXXC5, CYB5B, DBI, DCAKD, DCTD, DCTPP1, DDX51, DES, DHDDS, DIABLO, DMAC1, DOK1, DPH2, DPM3, DPP7, DUSP3, DUSP7, ECE2, EFHD2, EIF2D, EIF3F, EIF3G, EIF3M, EMG1, ENDOG, ERH, EXOSC1, EXOSC2, EXOSC5, FAABTP, FANCE, FANCF, FBXL12, FGF11, FIBP, FLNC, FOXP4, FOXRED1, FUOM, FXYD5, G6PC3, GALT, GAS2L1, GATA5, GDF11, GEMIN6, GGCT, GHDC, GLOD4, GLUD1, GLYCTK, GM2A, GNL2, GNPAT, GNPDA1, GPI, GRAMD1A, GSTK1, GSTM1, GSTM2, GSTT1, HBE1, HBZ, HCFC1R1, HDAC10, HEBP2, HES1, HES4, HEXA, HEXIM2, HMGN4, HRAS, HSCB, HSD17B1, IAH1, IARS2, ICAM2, IDH3A, IGF2BP1, IGSF8, IMP4, IMPDH2, INHA, INO80E, ISYNA1, ITM2C, ITPRIPL2, KBTBD6, KLF4, KLLN, KRT18, KRT19, KRTCAP2, L3MBTL2, LARP6, LCMT1, LDHA, LDHD, LDOC1, LETMD1, LIAS, LIF, LOC728392, LRATD2, LRRC23, LRRC4, LRRTM1, LSM3, LSM7, LTBP4, LXN, LYSET, LYSMD1, LZTS2, MAGEF1, MAGEH1, MALSU1, MAN1B1, MAP4K2, MAPK9, MDP1, METTL27, MEX3B, MICOS13, MPV17, MRM1, MRPL11, MRPL24, MRPL40, MRPL57, MRPS17, MRPS33, MSN, MT1E, MT1F, MT1G, MT1H, MT1X, MT2A, MTFP1, MTSS1, MVB12A, MXRA8, MYD88, N4BP3, NDRG1, NDRG4, NDUFAF4, NDUFAF8, NDUFB7, NFS1, NHP2, NIFK, NIPSNAP2, NKIRAS1, NMRAL1, NOA1, NOB1, NOC4L, NPC2, NPRL2, NRBP2, NRN1L, NRSN2, NSA2, NT5DC2, NTRK1, NUBP2, NUDT5, OBSL1, PALM, PAOX, PARD6A, PARP6, PDCD11, PDP1, PEX6, PFKFB4, PFKL, PFN2, PHB2, PHLDA3, PHPT1, PITPNM1, PITX1, PKLR, PKM, PKN1, PLEC, PNMT, POGK, POLM, POLR2G, PPA1, PPIL1, PPP2R5D, PRMT6, PRR12, PRR36, PRXL2A, PRXL2C, PTGS1, PTRH1, PWP1, PYCR1, QPRT, RAB13, RAB32, RAC3, RASL10A, RBIS, RCN1, REEP6, RETSAT, RFT1, RINL, RNF113A, RNF166, ROM1, ROMO1, RPL10A, RPL12, RPL19, RPL26, RPL26L1, RPL3, RPL35, RPL37, RPL5, RPLP1, RPP25L, RPS21, RPS6, RPUSD2, RRAS, RRP9, RTL5, RTL6, S100A11, SAMD1, SELENOP, SERPINH1, SIGMAR1, SLC25A3, SLC25A35, SLC27A2, SLC27A3, SLC2A4RG, SLC30A10, SLC33A2, SLC39A1, SLC75A1, SMARCAL1, SMIM19, SMYD5, SNAPC5, SNRNP40, SNRPC, SNRPF, SOD3, SOX12, SOX7, SPACA6, SPOUT1, SPR, SSBP1, ST3GAL5, ST6GALNAC1, STC2, STOML1, STX3, SWI5, TAB1, TAGLN2, TARS2, TBL2, TCN2, TEX264, TF, THOC6, THYN1, TIGD6, TIMM9, TLCD1, TLCD3A, TM2D2, TMEM120A, TMEM126A, TMEM160, TMEM161A, TMEM185B, TMEM205, TMEM223, TMEM256, TMEM35B, TMEM97, TMSB10, TOP3A, TOR4A, TP53I13, TRAPPC6A, TRIM22, TRPT1, TSEN15, TSLIG3C, UAP1L1, UCHL1, UPP1, UQCRQ, URM1, VANGL2, VAT1, VEGFB, VENTX, VPS18, VPS25, VPS26B, WDR3, ZBTB14, ZBTB42, ZDHHC12, ZDHHC16, ZDHHC24, ZDHHC8, ZFYVE19, ZMYM3, ZNF197, ZNF205, ZNF302, ZNF358, ZNF48, ZNF561, ZNF579, ZNF593, ZNF691, ZNF74, ZSCAN9
Column: JCMM-26-2404-s011.xlsx-potentially_targeted_upDEGs-promoter_3kb
Caption: regulated by DAPs. The predicted association between DAPs and DEGs was listed in Table **S5**  Table S5  Click here for additional data file

Genes (1740): ABAT, ABCA7, ABCB10, ABCB6, ABCC1, ABCD1, ABHD11, ABHD14B, ABHD15, ABHD4, ABHD5, ABHD8, ABRACL, ABRAXAS1, ACAT2, ACD, ACHE, ACIN1, ACKR1, ACP5, ACTA1, ACTG1, ACTR1B, ACVR1B, ADA, ADH5, ADIPOR1, ADPRH, ADSL, AFF1, AFTPH, AGTRAP, AHCY, AHDC1, AHSP, AIRIM, AKAP8L, AKR1A1, AKR1C1, AKR7A2, ALAD, ALAS2, ALDH1B1, ALG1, ALG12, ALG3, ALKBH4, ALOX12, AMBRA1, AMMECR1L, AMT, ANK1, ANKLE1, ANKRD33B, ANKRD52, ANKRD9, ANP32E, ANTKMT, ANXA2, ANXA2R, ANXA4, APBB3, APLNR, APOBEC3C, APOBEC3F, APOBEC3G, APOBEC3H, APOBR, APOC1, APOE, APOL3, APPL1, APRT, AQP10, ARF3, ARG1, ARHGAP5, ARHGEF1, ARHGEF12, ARHGEF2, ARID1A, ARL4A, ARL6IP1, ARMC7, ARMCX1, ARPC1B, ARRB2, ARRDC2, ARRDC4, ART4, ASB7, ASCC2, ASCL2, ASNSD1, ASS1, ATAD3A, ATG13, ATG14, ATG2A, ATG2B, ATG4A, ATG4D, ATG9A, ATOSB, ATOX1, ATP13A2, ATP5MC1, ATP5MC2, ATP5MC3, ATP5MGL, ATP5PD, ATP6V0C, ATP6V1A, ATP6V1B2, ATP6V1C1, ATP6V1D, ATP6V1F, ATP7A, ATRAID, ATXN7L3, AURKA, B3GALT6, B3GAT3, B3GNT8, B4GALT2, B4GALT3, B4GALT5, B4GALT7, B4GAT1, BACH1, BAG1, BAMBI, BAZ2A, BBLN, BBOF1, BBS12, BCAM, BCAT2, BCDIN3D, BCL2L1, BCL2L11, BCL6, BCLAF1, BEX3, BHLHE40, BIRC2, BIRC3, BLOC1S6, BMF, BMP2K, BMS1, BNIP3, BNIP3L, BOP1, BPGM, BRD4, BRD8, BROX, BSDC1, BSG, BTBD2, BTN3A2, C17orf75, C1D, C1GALT1, C1QTNF6, C1orf116, C1orf198, C1orf216, C1orf56, C3orf62, C6orf62, C7orf25, C8orf33, C9orf40, C9orf78, CA1, CA11, CACFD1, CAD, CALCOCO1, CALM1, CALR, CAMK2N1, CAPN2, CAPZA2, CARD6, CASTOR1, CAT, CBLL1, CBS, CBX1, CBX8, CCDC106, CCDC107, CCDC121, CCDC17, CCDC186, CCDC22, CCDC24, CCDC28A, CCDC50, CCDC51, CCDC71L, CCDC8, CCNA2, CCNB1IP1, CCND3, CCNDBP1, CCNJ, CCNL1, CCNL2, CCNQ, CCNY, CCR7, CCRL2, CCS, CD2AP, CD320, CD36, CD44, CD52, CD55, CD59, CD63, CD81, CDC25B, CDC27, CDC34, CDHR1, CDK11A, CDK12, CDK5, CDKN1A, CDKN1B, CDKN1C, CDKN2C, CDKN2D, CDPF1, CDR2, CEBPA, CENPB, CENPF, CEP19, CEP76, CERS4, CERS5, CFAP410, CFAP68, CFD, CHCHD10, CHCHD2, CHD2, CHLSN, CHORDC1, CHPF, CHPF2, CHPT1, CHRM4, CHST14, CHST2, CIAO3, CIRSR, CISD2, CISD3, CISH, CITED4, CKAP2, CKB, CLCN2, CLCN3, CLDN15, CLEC11A, CLIC2, CLK1, CLK3, CLK4, CLN6, CLN8, CLNS1A, CLPP, CLPX, CLU, CLUH, CMAS, CMBL, CMPK2, CNPPD1, CNPY2, CNPY3, COA3, COA4, COL18A1, COLGALT1, COMMD4, COPRS, COPS6, COPS9, COQ10A, COQ10B, COQ4, CORO1B, COX5A, CPEB4, CPLANE2, CRAMP1, CREB3, CREB3L4, CREBBP, CREBRF, CREBZF, CRIPT, CRTAP, CSK, CSKMT, CSNK1A1L, CSNK2A2, CST3, CSTF2T, CTF1, CTSV, CTU2, CUL4A, CWC25, CXXC5, CYB5B, CYBRD1, DAP, DBI, DCAF10, DCAF11, DCAF12, DCAF8, DCAKD, DCK, DCTD, DCTN4, DCTPP1, DCUN1D1, DDI2, DDX28, DDX3X, DDX51, DDX52, DEDD2, DEF8, DEGS1, DENND4A, DEPP1, DES, DGCR6, DGCR6L, DHDDS, DHFR2, DHRS4, DHRS4L2, DHTKD1, DHX32, DHX40, DIABLO, DIAPH1, DIPK2A, DMAC1, DMPK, DMTN, DNAJA4, DNAJB4, DNAJB6, DNAJC19, DNAJC6, DNASE1, DNASE1L1, DNPH1, DOHH, DOK1, DPCD, DPH1, DPH2, DPM3, DPP7, DUSP1, DUSP23, DUSP3, DUSP5, DUSP7, DUSP8, DYNLL1, DYNLT1, DYRK1A, DYRK3, E2F2, E2F4, EBP, ECE2, ECHS1, ECI1, EDC4, EEF1B2, EEF2KMT, EFHD2, EFNB1, EGLN3, EGR1, EHBP1L1, EIF2AK1, EIF2D, EIF3F, EIF3G, EIF3M, EIF4E, EIF4EBP1, EIF4G1, EIF5, EIF5AL1, EIF6, ELF3, ELL2, ELL3, ELMO3, ELOVL6, EMC3, EMG1, EMP3, ENDOG, ENO2, ENOPH1, ENTREP3, EP300, EPB41, EPB42, EPG5, ERFE, ERH, ERMAP, ERP29, EXOSC1, EXOSC2, EXOSC5, EZH1, FAABTP, FADS1, FADS3, FAIM2, FAM117A, FAM131A, FAM20B, FAM219B, FAM220A, FAM229A, FAM53C, FAM76B, FANCE, FANCF, FAS, FAXDC2, FBL, FBLL1, FBRS, FBXL12, FBXO22, FBXO30, FBXO33, FBXO34, FBXO7, FBXO9, FDXR, FECH, FEM1A, FERMT3, FES, FGF11, FGFR1OP2, FGFRL1, FHDC1, FHIP2A, FHL3, FIBP, FIS1, FITM1, FKBP8, FLCN, FLNC, FLYWCH2, FOS, FOSB, FOSL1, FOXJ2, FOXO3, FOXO4, FOXP4, FOXRED1, FOXRED2, FPGS, FRYL, FSCN1, FSTL3, FUCA1, FUOM, FURIN, FUS, FXYD5, FZD5, FZR1, G6PC3, GABARAPL1, GABARAPL2, GALK1, GALNT6, GALT, GAMT, GAPVD1, GAS2L1, GATA5, GATAD1, GATAD2A, GCAT, GCC2, GCLC, GDE1, GDF11, GEMIN4, GEMIN6, GFER, GFUS, GGCT, GHDC, GIGYF1, GIPC1, GIT1, GJB5, GLA, GLIS2, GLOD4, GLRX5, GLTPD2, GLUD1, GLYCTK, GM2A, GMPR, GNA11, GNA12, GNAI3, GNL2, GNPAT, GNPDA1, GNPNAT1, GOLGB1, GON7, GOT2, GPATCH4, GPBP1L1, GPCPD1, GPI, GPR146, GRAMD1A, GRAP2, GRHPR, GRK6, GRSF1, GSKIP, GSN, GSPT1, GSTK1, GSTM1, GSTM2, GSTM3, GSTP1, GSTT1, GTF2B, GTF2I, GTPBP3, GUK1, GYG1, GZMM, H1-2, H2AC20, H2AC21, H2BC11, H2BC17, H2BC21, H2BC26, H2BC5, H2BC9, H3C1, H3C2, H3C8, H6PD, HACD3, HBA1, HBA2, HBB, HBD, HBE1, HBG1, HBG2, HBM, HBP1, HBQ1, HBZ, HCFC1R1, HDAC10, HDDC2, HDGF, HDHD3, HEBP1, HEBP2, HECA, HECTD1, HECTD4, HEMGN, HERC1, HES1, HES4, HES6, HEXA, HEXB, HEXIM1, HEXIM2, HINT2, HIPK1, HJURP, HMBS, HMGN1, HMGN4, HMOX1, HOXA1, HOXB9, HPS1, HPS6, HRAS, HS6ST1, HSCB, HSD17B1, HSD17B11, HSPA13, HSPBP1, HUWE1, HYAL3, IAH1, IARS2, IBA57, ICAM2, ICAM3, ID2, ID3, IDH3A, IER3IP1, IER5, IFI27, IFI30, IFI35, IFIT1, IFIT1B, IFIT2, IFIT5, IFRD2, IGF2BP1, IGF2BP2, IGSF8, IKZF5, IL10RA, IL6ST, IMP3, IMP4, IMPA2, IMPDH2, ING2, INHA, INO80E, IP6K1, IPO7, IRF2BP2, IRF2BPL, IRF3, IRGQ, IRS2, ISCA1, ISCU, ISG20, ISYNA1, ITM2B, ITM2C, ITPRIP, ITPRIPL2, JMJD1C, JMJD4, JMY, JUNB, JUP, KANK2, KANSL3, KBTBD2, KBTBD6, KBTBD7, KBTBD8, KDM2A, KDM5A, KDM5B, KDM5C, KDM6B, KDM7A, KDSR, KHNYN, KIAA0232, KIAA0513, KIAA1586, KIDINS220, KIF1C, KIF3C, KIF5B, KLC3, KLF1, KLF10, KLF3, KLF4, KLF6, KLHDC2, KLHDC8A, KLHL21, KLHL36, KLLN, KMT2A, KMT2D, KMT2E, KPNA1, KRT1, KRT18, KRT19, KRTCAP2, L3MBTL2, LAGE3, LAMB2, LAMTOR2, LARP1, LARP6, LCMT1, LCOR, LDHA, LDHD, LDLRAP1, LDOC1, LENG9, LETMD1, LGALS3, LGALS8, LIAS, LIF, LLGL1, LMF2, LMNA, LMO4, LNX2, LOC728392, LPCAT4, LPIN2, LRATD2, LRP10, LRP11, LRRC23, LRRC4, LRRC45, LRRC8A, LRRTM1, LSM3, LSM4, LSM7, LTBP4, LUC7L3, LXN, LYL1, LYSET, LYSMD1, LYSMD3, LZIC, LZTR1, LZTS2, MACIR, MACO1, MAD2L2, MAF1, MAFK, MAGEF1, MAGEH1, MALSU1, MAN1A1, MAN1B1, MAP1LC3B, MAP1LC3B2, MAP2K3, MAP2K7, MAP3K10, MAP3K2, MAP3K8, MAP4K2, MAP4K5, MAPK1, MAPK9, MARCHF3, MARCHF6, MARCHF7, MARCHF8, MARF1, MARK3, MAST3, MAT2B, MBNL1, MBNL3, MCM3AP, MCMBP, MCOLN1, MCRIP1, MCRIP2, MDK, MDP1, ME2, MEAF6, MED13, MED13L, MED16, MED17, MED25, MEF2D, MEGF9, MELTF, METRN, METTL1, METTL17, METTL26, METTL27, METTL9, MEX3B, MFHAS1, MFN2, MFSD2B, MICAL2, MICOS13, MIF4GD, MINPP1, MKI67, MKRN1, MLLT1, MMAB, MMADHC, MOB1B, MOB3C, MON1A, MORC2, MORC3, MOSPD1, MPI, MPP1, MPPE1, MPV17, MRI1, MRM1, MRPL10, MRPL11, MRPL15, MRPL16, MRPL17, MRPL24, MRPL30, MRPL34, MRPL40, MRPL57, MRPL58, MRPL9, MRPS15, MRPS17, MRPS25, MRPS33, MRPS34, MRTO4, MSMO1, MSN, MSRB1, MST1, MT1E, MT1F, MT1G, MT1H, MT1X, MT2A, MTA1, MTF1, MTFP1, MTHFR, MTIF2, MTMR3, MTMR4, MTSS1, MVB12A, MVK, MXD1, MXI1, MXRA8, MYBBP1A, MYBL2, MYD88, MYLIP, MYNN, MZF1, N4BP3, NAA50, NAGK, NANP, NAPA, NAPG, NARF, NATD1, NAXE, NBEAL2, NCEH1, NCKAP5L, NCOA4, NDEL1, NDRG1, NDRG4, NDST2, NDUFA12, NDUFAF4, NDUFAF8, NDUFB7, NDUFS3, NDUFS5, NDUFV1, NECAP2, NFE2, NFE2L2, NFIX, NFS1, NFU1, NHP2, NICN1, NIFK, NIPSNAP2, NKIRAS1, NLE1, NME1, NME3, NME6, NMRAL1, NOA1, NOB1, NOC4L, NOP53, NOP56, NPC2, NPEPPS, NPIPB3, NPM1, NPM3, NPRL2, NR0B1, NR1H2, NR2F6, NR3C1, NR4A2, NRARP, NRBP2, NRN1L, NRSN2, NSA2, NSUN3, NT5DC2, NTAN1, NTHL1, NTRK1, NUB1, NUBP2, NUCB1, NUDCD3, NUDT5, NUMA1, NUMBL, NUP153, NUP43, NUP50, NUP88, NXT1, OAT, OBSL1, OCEL1, OFD1, OGA, OGDH, OGT, OPTN, OR2T8, OR2W3, ORAI1, ORAI2, ORMDL3, OSBP2, OSBPL11, OSER1, OSM, OSR2, OTUD4, OTUD5, OXA1L, PABIR2, PABPC3, PACSIN2, PALM, PAOX, PAQR9, PARD6A, PARP2, PARP6, PATZ1, PAXX, PBXIP1, PCED1A, PCGF5, PCM1, PCMTD1, PCMTD2, PCNT, PCSK7, PCYOX1, PDCD10, PDCD11, PDCD5, PDCL, PDP1, PDXP, PDZK1IP1, PEBP1, PELI3, PELP1, PER1, PEX39, PEX6, PF4, PFDN4, PFKFB4, PFKL, PFN2, PGAM1, PGAP3, PGLS, PGRMC1, PHB1, PHB2, PHC1, PHC2, PHF23, PHLDA3, PHOSPHO1, PHPT1, PI4K2A, PI4KB, PIGM, PIGW, PIH1D1, PIK3CA, PIK3R1, PIK3R2, PIKFYVE, PIM1, PIM2, PINK1, PIP4K2A, PIP4P1, PITHD1, PITPNM1, PITX1, PJA1, PKD1, PKLR, PKM, PKN1, PLBD2, PLCL2, PLD3, PLD6, PLEC, PLEK2, PLOD1, PLPP5, PLPP6, PLTP, PLXNA3, PMAIP1, PNKD, PNMA1, PNMT, PNP, PNPLA2, PNPLA8, PNRC1, PNRC2, POC1B, POFUT1, POGK, POLM, POLR1E, POLR2G, POLR3D, POLR3GL, PPA1, PPBP, PPIA, PPIL1, PPM1A, PPM1F, PPM1M, PPME1, PPP1CB, PPP1R15A, PPP1R3B, PPP1R3E, PPP1R9B, PPP2R5B, PPP2R5D, PPP3R1, PPP6R1, PRADC1, PRDX2, PRDX4, PRICKLE3, PRICKLE4, PRKCD, PRKCSH, PRMT6, PRR12, PRR36, PRRC2B, PRRT3, PRXL2A, PRXL2B, PRXL2C, PSMB3, PSME4, PSMF1, PSMG4, PTGES3, PTGS1, PTK2B, PTPMT1, PTPRCAP, PTRH1, PTTG1, PTTG2, PUS1, PVRIG, PWP1, PYCR1, QPRT, QSOX2, QTRT1, R3HCC1, R3HDM4, RAB10, RAB13, RAB29, RAB32, RAB39B, RAB5A, RAB9A, RABGGTA, RAC3, RACK1, RAD21, RAD23A, RALGDS, RANBP1, RANBP10, RAP1GAP, RAP2C, RAPGEF2, RASD1, RASL10A, RB1CC1, RBIS, RBM38, RBM39, RBM7, RBX1, RC3H1, RCN1, RDH11, REEP4, REEP5, REEP6, REM2, RENBP, RESF1, RETREG2, RETSAT, REXO1, REXO2, REXO4, RFESD, RFT1, RFX1, RGCC, RGS16, RHAG, RHCE, RHD, RHOBTB3, RHOC, RINL, RIOK3, RIOX1, RIPOR3, RIT1, RMC1, RMDN3, RMND5A, RNASE1, RNASEK, RNF10, RNF103, RNF11, RNF113A, RNF123, RNF14, RNF166, RNF19A, RNF40, ROGDI, ROM1, ROMO1, RPAP1, RPL10, RPL10A, RPL12, RPL19, RPL26, RPL26L1, RPL27, RPL29, RPL3, RPL35, RPL36, RPL37, RPL37A, RPL5, RPLP1, RPP25, RPP25L, RPS16, RPS19, RPS21, RPS6, RPS6KA4, RPUSD2, RRAD, RRAS, RRM2, RRP1B, RRP7A, RRP9, RRS1, RSAD1, RSAD2, RSRC2, RSRP1, RTL10, RTL5, RTL6, RTL8C, RTN3, RTN4, RUNDC3A, RUSC1, RYBP, S100A10, S100A11, S100A4, S100A8, S100A9, SACK1A, SACK1D, SAMD1, SAMD4B, SAMD9, SAMM50, SBNO1, SCAMP3, SCD, SCRN2, SCYL2, SDE2, SEC11A, SEC14L1, SEC62, SEL1L, SELENBP1, SELENOH, SELENOM, SELENOP, SELENOW, SELPLG, SEMA7A, SEPTIN1, SERINC1, SERPINB1, SERPINB6, SERPINF2, SERPINH1, SERTAD2, SERTAD3, SESN3, SETD1A, SETD2, SETD6, SF3B1, SF3B3, SFRP2, SGF29, SH2B3, SH3BP5L, SHISA7, SHOC2, SIAH2, SIGMAR1, SIK3, SIKE1, SIVA1, SIX5, SLC12A9, SLC14A1, SLC16A13, SLC1A5, SLC22A23, SLC22A4, SLC25A11, SLC25A23, SLC25A3, SLC25A35, SLC25A37, SLC25A39, SLC25A42, SLC25A5, SLC25A52, SLC26A2, SLC26A6, SLC27A2, SLC27A3, SLC2A1, SLC2A4, SLC2A4RG, SLC30A1, SLC30A10, SLC33A2, SLC35E1, SLC35E2B, SLC36A1, SLC38A2, SLC39A1, SLC39A8, SLC40A1, SLC43A2, SLC43A3, SLC4A1, SLC66A2, SLC6A19, SLC6A8, SLC6A9, SLC75A1, SLC7A5, SLC9A1, SLFN14, SLU7, SLX4, SMAP2, SMARCAL1, SMARCB1, SMC4, SMG1, SMIM19, SMIM24, SMIM26, SMIM29, SMIM5, SMOX, SMPD1, SMPD2, SMYD5, SNAPC5, SNCA, SNRNP40, SNRPB, SNRPC, SNRPF, SNX12, SOCS1, SOD3, SOX12, SOX7, SPACA6, SPINDOC, SPOUT1, SPR, SPRYD3, SPRYD4, SPTA1, SPTB, SRGAP2B, SRGN, SRM, SRPRB, SRRD, SRSF8, SSBP1, ST3GAL1, ST3GAL5, ST6GALNAC1, ST6GALNAC6, STAG2, STAM, STC2, STK11, STK17A, STK17B, STK40, STMP1, STOM, STOML1, STRADB, STX18, STX3, STX4, STXBP3, STYXL1, SUOX, SVIP, SWI5, SYNE3, SYNRG, SYVN1, TAB1, TAB3, TAC3, TACC3, TAGLN, TAGLN2, TAL1, TANGO2, TARS2, TAX1BP1, TBC1D15, TBC1D20, TBC1D22B, TBC1D23, TBC1D24, TBC1D3B, TBC1D9B, TBCEL, TBL1XR1, TBL2, TCEA1, TCEA2, TCEAL1, TCEANC, TCN2, TCP11L2, TDP2, TENT5C, TERF2IP, TET3, TEX264, TF, TFDP2, TFE3, TFR2, TFRC, THAP7, THBS1, THEM5, THEM6, THOC6, THUMPD1, THYN1, TIGD3, TIGD6, TIMCC, TIMM9, TIMP1, TJP2, TK1, TLCD1, TLCD3A, TM2D2, TMC5, TMCC2, TMEM101, TMEM102, TMEM109, TMEM120A, TMEM126A, TMEM129, TMEM140, TMEM147, TMEM14C, TMEM150A, TMEM158, TMEM160, TMEM161A, TMEM184B, TMEM185B, TMEM191B, TMEM205, TMEM214, TMEM216, TMEM219, TMEM223, TMEM242, TMEM245, TMEM256, TMEM258, TMEM35B, TMEM52, TMEM59, TMEM63B, TMEM70, TMEM86B, TMEM88, TMEM94, TMEM97, TMEM9B, TMSB10, TMT1A, TMUB2, TNFRSF1A, TNFSF9, TNIP2, TNK2, TNNT1, TNS1, TOMM40, TOMM7, TOP1, TOP1MT, TOP3A, TOPORS, TOR1AIP2, TOR4A, TP53I13, TP53I3, TPX2, TRAK2, TRAM2, TRAP1, TRAPPC2L, TRAPPC6A, TRIB1, TRIM22, TRIM23, TRIM28, TRIM35, TRIM38, TRIM56, TRIM58, TRIM59, TRIM65, TRIP10, TRIP12, TRIP6, TROAP, TRPT1, TRPV2, TSC1, TSC22D2, TSC22D4, TSEN15, TSLIG3C, TSPAN13, TSPAN5, TSPO2, TSPYL2, TSR1, TSSK3, TTPAL, TUBA4A, TUBA4B, TUBB2A, TUBB2B, TUBB3, TUBB4A, TUFT1, TUT7, TVP23B, TWF2, TXNIP, UAP1L1, UBA3, UBA7, UBALD1, UBALD2, UBAP1, UBB, UBE2B, UBE2D3, UBE2D4, UBE2H, UBE2O, UBN2, UBQLN1, UBR2, UBR4, UBXN10, UBXN6, UCHL1, UCP2, UGGT1, UIMC1, ULK1, UMPS, UNC119, UNC45A, UPK1A, UPP1, UQCC3, UQCC5, UQCRC1, UQCRQ, URM1, USB1, USF3, USP12, USP15, USP24, USP32, USP33, USP38, USP51, USP7, USP9X, VAMP8, VANGL2, VAT1, VCF1, VCL, VCPIP1, VDAC1, VEGFB, VENTX, VHL, VKORC1, VPS18, VPS25, VPS26A, VPS26B, WAC, WASHC2C, WBP4, WDR26, WDR3, WDR45, WDR48, WDR53, WDR81, WIPI2, WNK1, WWC3, XK, XPO7, XRN1, YIPF4, YIPF6, YOD1, YPEL2, YPEL3, YPEL4, YPEL5, YY1AP1, ZBED6, ZBTB11, ZBTB14, ZBTB42, ZBTB43, ZBTB44, ZBTB45, ZBTB7A, ZC3HAV1, ZCRB1, ZDHHC12, ZDHHC16, ZDHHC18, ZDHHC24, ZDHHC8, ZER1, ZFAND5, ZFAND6, ZFP1, ZFP36, ZFP62, ZFYVE1, ZFYVE19, ZKSCAN2, ZMAT2, ZMAT3, ZMYM3, ZMYND19, ZNF174, ZNF175, ZNF197, ZNF205, ZNF217, ZNF219, ZNF23, ZNF24, ZNF302, ZNF319, ZNF335, ZNF33B, ZNF358, ZNF395, ZNF45, ZNF451, ZNF48, ZNF517, ZNF524, ZNF561, ZNF579, ZNF593, ZNF619, ZNF629, ZNF641, ZNF653, ZNF654, ZNF664, ZNF669, ZNF688, ZNF691, ZNF696, ZNF70, ZNF74, ZNF746, ZNF777, ZNF800, ZNFX1, ZRANB1, ZSCAN9, ZSWIM8
Column: JCMM-26-2404-s011.xlsx-DAPs_DEGs_association-Symbol
Caption: regulated by DAPs. The predicted association between DAPs and DEGs was listed in Table **S5**  Table S5  Click here for additional data file

Paper: PMC8995447 (part 1 of 2)
